Paper: PMC4856986
Gene lists read by software from the paper's tables and supplementary files (Rummagene). Names were converted to human gene symbols, whatever the organism studied; row order is not kept.

Column: supp_gkw130_nar-02464-h-2015-File009.docx-2-Gene
Caption: SUPPLEMENTARY DATA
Genes (5): WNT7A, CXCR4, PARK7, DAXX, STAT1

Column: supp_gkw130_nar-02464-h-2015-File009.docx-3-Protein
Caption: SUPPLEMENTARY DATA
Genes (5): SOX9, SOX17, SOX18, SRY, SOX4
